Paper: PMC6636172
Source: Rummagene, which extracts columns of genes from supplementary tables. Genes are given as human symbols even where the study used another organism, and not in the table's order.

Column: 41065_2019_101_MOESM2_ESM.xlsx-Sheet1-Additional_file_2_Table_S2_Information_for_the_DEGs_identified_from_the_GEO_dataset_log2FC_1_p_value_0_05
Caption: respectively, which are free databases of microarray/gene profile and next-generation sequencing. There were total **2**  Table S2. Information for the DEGs identified from the GEO dataset (|log2FC| ≥ 1, p value< 0.05). Included detailed information of all DEGs screened from hippocampus and entorhinal cortex regions. (XLSX 31 kb)
Genes (281): EPCIP, F12, PLK2, CLSTN2, WDR49, CARTPT, RASSF9, AFF2, RET, PGM5, AQP3, PDYN, CNR1, IL33R, SSTR2, CD163, GREM2, KDELR3, OXT, PML, PZP, FNDC9, MMP10, IL11, AFF3, DYNC2H1, EGR2, DNAJB5, SYNE2, COL4A1, RIMKLA, EBP, BSN, SDK1, FHL5, CFAP43, SGPP2, LTF, ATP1B4, CELF4, MICAL2, NFKBID, DNASE1L2, DDX50, SYN2, LAMP5, RAPGEF5, TMEM272, KCNJ4, CENPW, STON2, CADPS, AMPH, FREM3, SPAG11A, DNAH6, GLS2, ANKFN1, SPDEF, ACTN1, VASH2, NRIP3, SLC27A6, SUSD4, DNAAF6, SPATA18, CRABP1, KCNIP2, EFEMP1, RIT2, SYT2, NR4A3, CCNJL, SPATA13, SLC22A8, MPO, PWP2, DIRAS3, RDH10, ZBBX, ACHE, DUSP2, QPCT, ECM2, HSPB3, SCGB3A1, CABP1, L3MBTL1, PDPN, TEX26, TMEM61, RTF1, PYCR3, RGS2, GLRX, PPP1R17, XIRP1, CTSG, RSPO2, QRICH1, SLC35G1, UBASH3B, CP, CFAP126, ART3, TP53I11, SPOCD1, SCGN, CRLF1, ACTRT3, MRAP2, PMCH, MORN5, KDM6B, TAC1, CD44, SLC2A3, ARHGEF7, ARC, NPAS4, KCNQ5, CD24, TMT1B, IGFBPL1, DNAAF3, GRP, CBLN1, SLC25A46, CARD14, GPR68, SMIM43, PKP2, SERPINI2, CITED1, OPRK1, DHRS2, GABRG2, PKIB, ATP8A2, MAP7D2, ETNK1, KLK7, CLMB, SCN2B, TRHDE, A1BG, HS3ST2, GPR3, ACSL4, SIAH1, NEFH, TPSB2, SLC17A6, SECTM1, SLC19A3, MCHR1, RAE1, KCNJ6, CDC14A, SCG2, P3H3, FOSB, POPDC3, TH, CFAP47, LRRFIP1, FAM81B, WFIKKN2, NUP93, C14orf180, CDC42, PPM1E, TCERG1L, IL7R, CYP27C1, ANK1, ADAD2, SLC6A3, NRP2, HDC, BDNF, CX3CR1, FABP3, EEF1AKMT2, COL2A1, SOX1, KALRN, SLC7A11, CDK19, HINT3, FHL2, MAGEL2, PCDH8, FOSL1, CD300C, RCOR3, GFOD1, PTH2R, GSDMB, ATF7IP2, TGFBI, CAPS, STC2, CKS2, KCNJ5, OBSCN, KCNA1, TSPAN18, BRSK2, RAB3C, A2ML1, AVP, FAM216B, RHCG, NWD2, CENPF, C2CD4A, CHGB, ANKRD34C, ZNF621, WIPF3, LAMB3, TTC5, IFT54, TNFRSF11B, MPP7, NCDN, DST, HOMER2, KMT2D, CLXN, DCAF15, ARHGAP36, CALB1, DGAT2, PCOLCE2, FANCB, ABCA6, KCMF1, VAPA, CPNE4, STRIP2, IL4I1, PTGS1, IFRD1, KISS1R, WWTR1, PTGS2, SLC24A3, AGBL2, EGR4, TWIST2, MICB, PCDH20, INHBA, CAMK1, EXOSC3, OTP, SRGAP3, KIT, SCNN1G, C1orf87, ANKIB1, MATN1, SLC1A6, VEGFA, TPSAB1, KCNC1, CFAP53, TMEM35A, CST7, CCDC81, TRPV2, KCNG3, KCNK10, NRP1, PCLO, IL12RB1, MAP3K19, CALY, NKX2-5

Column: 41065_2019_Article_101.nxml--Gene_symbol
Caption: as CD44 and TAC1. Detailed information of these genes is as seen-shown in Table **6**  Detailed information of hub genesHippocampusCDC42VEGFABDNFPDYNCALBTHCACNA1ACD44TAC1Entorhinal cortexOXT
Genes (13): EIF4B, KHDRBS3, YTHDC1, ELAVL1, KHSRP, MBNL1, ACO1, SRSF10, PABPC1, SRSF9, FUS, SRSF1, RBMX

Column: 41065_2019_Article_101.nxml--Hub_genes
Caption: as CD44 and TAC1. Detailed information of these genes is as seen-shown in Table **6**  Detailed information of hub genesHippocampusCDC42VEGFABDNFPDYNCALBTHCACNA1ACD44TAC1Entorhinal cortexOXT
Genes (10): CALB1, TH, PDYN, TAC1, CDC42, OXT, CACNA1A, VEGFA, CD44, BDNF
